Paper: PMC11874833
Gene lists read by software from the paper's tables and supplementary files (Rummagene). Names were converted to human gene symbols, whatever the organism studied; row order is not kept.

Column: 12935_2025_3696_MOESM10_ESM.csv--genes; 12935_2025_3696_MOESM11_ESM.csv--Characteristics
Genes (150): TCF19 GSTK1 CDCA7 NDC80 KIF2C E2F7 TRIP13 ESCO2 CENPE PUS7 RFWD3 CDK2 E2F8 MTFR1 PSMC2 RBL1 TTF2 BIRC5 MELK BORA CENPL TEX261 CHEK1 TIMELESS SKA1 CHCHD3 DKC1 APEX2 CALU DTL NUP205 RAD54L PRMT6 PMM2 CENPU SHCBP1 CENPI FANCC FANCD2 CENPA CDCA7L LMNB1 SLC4A2 DBF4 NCAPG POLR1F HAT1 UBE2C SMC4 TMEM209 TOP2A FANCB CKAP2L TYW1 PLK1 CASP2 KIF23 NDC1 CDC20 FAAP24 KPNA2 DNAAF5 RFC2 JPT2 FIRRM RRM2 NEMP1 XRN2 TPX2 ALG6 NUF2 SLC30A6 TK1 C4orf46 HASPIN KDELR2 ORC1 PTBP1 CDC6 TMEM60 CDK1 CKS1B CCNB1 CCZ1B CDCA8 HMMR EXO1 CDCA2 NCAPG2 SKA3 RBBP8 TMEM140 ASF1B ESPL1 KIF18A HYCC1 MCM8 GAS2L3 CCNB2 RAI14 AURKA ERI1 FOXM1 BUB1 CBX3 KIF4A GTSE1 GINS4 CENPN DLGAP5 GUSB FAM111B SEPTIN10 ERCC6L MCM2 MYBL2 PCNA FANCI STIL DEPDC1B ECT2 IFRD2 SLC25A13 CDC45 NDE1 MGME1 XRCC2 SLC35A4 EZH2 PLOD3 CENPK CCNA2 TYMS TTK DDIAS GINS1 ACTL6A TBL2 CNOT9 KIF20A PBK PDIA4 POLD3 CEP55 NCAPH CYREN NCAPD2 SGO2 HJURP RAD51AP1
